Gene lists read by software from the paper's tables and supplementary files (Rummagene). Names were converted to human gene symbols, whatever the organism studied; row order is not kept.

Genes (7): ATF4, GABRA2, PPARGC1A, GAPDH, ENTPD4, WDFY1, NNT
Column: v1.xml-Table_1-Gene_Symbol

Genes (37): NRXN3, KCNMA1, GRIA2, GABRA2, CDK5R1, SYT11, NEFM, HOMER1, DLG1, CTBP2, CAMK2A, MAGI2, APP, DTNA, GLRA2, EPHB2, PJA2, CADPS, ENAH, GRIA1, DTNB, CBLN1, CBLN4, GRIP1, ITSN1, MYH9, L1CAM, GRIA4, PSD3, NRXN1, ANK3, SYT1, CADM1, GRIK2, GRM7, GRIN3A, UTRN
Column: v1.xml-Table_2-Symbol

Genes (37): PPA2, NDUFV1, COX10, NDUFA7, ATP6V0B, COX6A2, UQCR11, ATP5MC2, ATP6V1C1, ATP6AP1, ATP6V1D, PARK7, NDUFS7, COX7A2L, NDUFS5, NDUFAF1, TXN2, NDUFS8, UQCRFS1, NDUFA5, NDUFS2, SDHA, UQCR10, COX5B, NDUFB4, ATP6V0D1, ATP6V1G2, ATP5PB, NDUFV2, COX5A, NDUFB7, GLRX2, UQCRC1, ATP5MG, NDUFB5, NDUFB11, NDUFS3
Column: v1.xml-Table_4-Symbol

Genes (49): NNT, POGLUT2, EEF1G, C1QTNF12, NIPSNAP1, STARD4, NT5C, SIN3B, INHBB, DCAF12L1, LRIG1, RGS4, CCND2, NPY5R, SBNO1, ERCC4, RFX7, WDR6, KIF13B, CRBN, SOX11, POLR1D, TRIM66, NABP1, ENAH, FASTKD4, BLOC1S2, GNAI1, HHIP, MTMR4, SCN4B, JUN, PSME4, SLC9A9, NFKBIA, CNTN2, NR1I4, NFYC, ARF4, LGALS7, MAGI1, FHL2, RGMB, NAP1L1, CD68, MLLT3, ATF2, MANEA, SDCBP
Column: v1.xml-Table_5-Unnamed_1

Genes (40): TMEFF2, HDAC9, TPM1, PRKAR1B, RGS4, MAP2K1, PPP1CC, NEDD4, PTEN, CALM1, IGFBP5, GUCY1B1, HSP90AA1, ATP2A2, CSNK2A1, RCAN2, CHUK, GUCY1A1, ATF2, IGFBP6, GNAS, MRAS, PPP2R5E, GNG4, ITPR1, RAPGEF4, RYR3, GRIN1, MEF2C, MAPK1, IGFBP4, ADCY8, SLC8A3, GNAI1, PPP2R2A, PRKAR1A, CALR, STAT5B, TNFRSF1B, PRKCB
Column: v1.xml-Table_7-Unnamed_1

Paper: PMC2891324
